Paper: PMC8437376 (part 4 of 14)
Source: Rummagene, which extracts columns of genes from supplementary tables. Genes are given as human symbols even where the study used another organism, and not in the table's order.

Column: NIHMS1737338-supplement-2.xlsx-8-Ensembl_Gene_ID
Caption: 55 isoform co-expression modules by analyzing the gene and isoform transcriptomes (Tables S8 and **S9**)
Genes (1212): RBBP7, SNRPN, SCARB1, PLEKHM1, GANC, SPOCK3, SLC9A8, MTFR1L, DNAJB14, PI4KA, MTO1, RETREG3, RNF111, CPSF7, PTCD3, SSH3, BBS4, ARMC7, BRICD5, UBE2L3, PDK2, DENND4B, PRR14, EEF1A2, NFE2L1, ARPP19, PCCB, HLA-B, EPB41L2, PIP4P2, CTDSP2, TMC6, HCFC1R1, SLC22A17, PFDN6, RANBP1, RNH1, GMPR2, ALDOA, KIFC3, MAGED1, PSME3IP1, ACTB, CD47, EIF2B3, GDI2, SNX11, PLRG1, NEURL4, NAMPT, ILK, SH2D3C, CAMTA2, CACYBP, RHOT1, TUBG1, SLC20A2, NECAB3, TRNT1, STAU2, RFNG, GLB1, ATCAY, C8orf33, OBSL1, UBAP2L, DHPS, NR4A3, MAPK3, AMD1, CYRIA, WNK1, PCBP2, OLFML2B, ITM2C, FBXO44, STK24, PRR13, FYN, EMCN, TSNAXIP1, NSFL1C, RERE, CTSF, PIK3R2, KSR1, PRAF2, RPS6KA4, AKAP6, WDR45, BAZ2A, SPINT2, RHOA, SAP30BP, ARL2, TMEM9B, TMEM63C, TPGS2, AHI1, AP2A1, STIM2, ROGDI, DKK3, KIAA1549L, CTNND2, GALNS, PORCN, NDUFAF3, HDLBP, NIPAL3, PPFIA1, PFDN1, UBE2D3, NIPA2, FAU, SMIM7, CHRNA4, XRCC6, FAM53C, PTTG1IP, ARHGEF1, SRSF5, BRSK1, SULF2, MAX, CYB5R1, TEX264, JKAMP, SLC38A2, RAC1, TRMT6, PMM1, ANKLE2, FAM149B1, CCND1, RBM5, RNF170, UTRN, BSG, PABPN1, RPL23A, AIP, TYROBP, DDX39B, RBM4, TRHDE, DNAJA3, NDUFB4, PHACTR3, JMJD8, ATXN2L, BRSK2, TOR3A, ANLN, IMMP1L, ADAMTS1, CRTC2, TEX10, SENP3, DDX47, NDUFA10, ASB6, LY6E, PIP5K1C, PXK, TOM1, UNKL, ITGA7, GUK1, LGI1, ATXN7L2, CLDND1, PLD4, POLR3GL, RDH11, PUDP, UBE2M, GNAI1, HIP1R, ELK1, SDHC, APEH, COPS7A, SLC25A3, TYW3, ALKBH3, CYB561, CYB5B, ENSA, EPHB6, HMCES, DGAT1, MOAP1, MORF4L1, RAB3A, PRKAG1, BRD9, PPM1M, SUN2, DMXL1, ZC4H2, CADM2, SYMPK, SPTBN2, PMP22, MRPL10, ACR, RAB6A, FYB1, ZCCHC14, BRD4, UBE2L5, PPP1R11, UBXN8, TLCD3A, KHDRBS3, MITD1, SYTL2, SUCLA2, TMX2, CLPB, BCAR1, B4GALT6, PRPF8, DYNC1I1, LDHB, KCNQ1, EMC7, ORC5, DHCR7, ITGA3, SERP1, MPDU1, SLC66A1, CARNS1, LRRC27, ECD, MYL9, FADS1, SDK2, TOLLIP, ECSIT, NDUFA13, AKT1S1, TMEM177, CLCN3, NUDCD3, MAEA, AP1M1, ACTMAP, LARP1, SNX17, ACTR1A, GNG4, NPM2, TMEM91, PRMT5, SLC4A8, RABGAP1, NDUFA5, SLC2A1, COPZ1, RPS2, FAM135A, NIPA1, TUBA1B, TM2D2, NACA, CYBA, DENND5A, TUBB4A, ADGRE5, PRSS12, LYRM7, METTL22, CXXC4, SIPA1L3, IDH3G, CARM1, LMO3, VCP, GART, CINP, OGDH, POU6F1, GPAA1, TOMM40L, DEGS1, LIN54, STOML1, API5, FPGT, PNO1, AP2M1, CBX1, RAB7A, KCNC2, PELP1, PRKCI, MCHR1, HECTD1, ANKRD46, LITAF, ATP6V1G2, DPP6, SNX14, SHMT2, SLC13A5, SPRY4, SKIC8, CHMP2A, DPAGT1, DTNB, DMTN, PRSS3, AKT2, NELFCD, METTL1, PSEN2, NPTX1, ELP3, PODXL, NFKBIA, HMGCR, DES, CALCOCO2, TMIGD3, IFTAP, ATP5MC3, ERAP1, HARS1, TATDN2, NAA60, ATP1A2, SLC35A5, ZW10, MCC, GPR137, PTPRR, DCTN6, ACTR2, RHBDL2, GALNT15, SLC9A7, SLC30A9, SYF2, NCOR2, RAPGEF4, MBOAT7, DDX19A, ESYT1, RABGAP1L, CUTA, AIG1, TMEM176B, ARHGEF11, CCT2, NONO, DNAJB2, HTT, PRPS2, NPIPA2, EIF4G1, PLD3, MED29, CCND3, CDH18, SPA17, FBXO7, ITPR1, KLK6, SLC25A22, HCLS1, MECR, METTL21A, ZMYM3, PTPRK, TCHP, GPI, PHF21A, MPP1, GSTM1, NOMO3, FBRSL1, RIOX2, LYVE1, LIN37, VPS35, TRIP12, MIA3, CYCS, ARL8B, OAZ2, HPCA, SMARCA2, FIP1L1, EXTL3, VPS4B, POLR2A, CSDE1, ZSCAN18, ANKRD13A, COQ8A, VEZT, B2M, MRPL33, AKAP8L, TACC1, RPL17, B4GALT3, SERGEF, CFL1, DZIP1, PRICKLE1, DUSP26, KXD1, PHYKPL, OR2W3, PAPOLG, NSUN4, CAP1, PLXDC1, MAFG, TMEM245, R3HDM4, ZNF521, PPP2R1A, MRFAP1, ATP6V0E2, PDCD5, WDR17, ATG9A, ECPAS, SLC39A3, ERVMER34-1, OGFOD2, ATXN2, UMAD1, TSLIG3A, SGIP1, TMEM250, FBXW7, MAPK11, SKIC3, FLII, WIPF2, FAM220A, CHST8, PCDH15, TPM2, MLC1, PNPLA2, PARP1, QARS1, SYNPR, CHTF8, SERINC3, BBS2, HLF, HYCC2, FXYD6, HAS1, SCHIP1, DYNC2LI1, SEPTIN5, PIGO, SYN3, MEN1, FLOT2, RAB11B, SLC60A1, GFER, EFHD1, ENPP6, MAGI1, NLRP2, CHPT1, RMC1, BABAM1, MTCH1, ZNF384, USF2, RNF157, SMARCA4, CCNY, APBB1, ST8SIA5, SNRPD3, FBXO3, VEGFA, ABHD11, CLASP2, CAMK4, DARS1, CDC27, PFKM, ADAM11, SUCNR1, CLUH, PRAM1, ZCCHC24, DGKB, CDYL, NUDT16L1, UBE2J2, ITPKA, PUSL1, FBLN7, ACOT8, PPP1CA, MRPS9, RPL38, CDH20, DNAJA1, ARFGAP1, HCFC1, PDHX, MAPK8IP1, ARRB2, SLC3A2, CHP1, USP14, MAPRE2, UFD1, SCYL1, CNOT1, DHRS4, CAMSAP1, UBAP1, PIGB, ATIC, FAIM2, CBR1, MARCHF2, MAP1LC3B, SUN1, SOX7, SRP68, UQCC1, RALB, PSMD2, RDX, PRNP, SPCS2, CTNNBL1, IMPACT, RPL10, DDX20, SMIM14, OAZ1, CIZ1, PEX5L, PEDS1, CNP, SSH2, MFAP3, NUMBL, GRHPR, RIC8A, PLXND1, TFRC, NXF1, DCTD, FAM219A, VPS13D, LMBR1, CCNL2, OSBPL1A, MARK4, UBXN1, TEX261, HSD11B1L, PLP1, CNOT9, SVIP, EGR3, TECR, BSCL2, KCTD8, SYT5, ANAPC15, SS18L2, TTC9C, ENTPD6, PTHLH, WWP2, COPS6, GAS2L1, FAM204A, TLN2, TAF2, XPO7, QTRT2, TSFM, TNS2, PPP2R2D, BMPER, MMP24OS, UBE2Q2, VPS29, RGS4, C6orf136, SLC41A3, DLST, CTC1, INPP5K, NRXN1, MCF2L2, WARS1, BCL7B, PDCD4, CPPED1, RAB1A, UBE2K, ACHE, TMEM87A, TRAPPC1, ATPAF2, CLSTN3, PSMC6, RAD23A, SUSD4, N4BP2L2, CUL3, CACUL1, TMEM43, WBP1, ENTREP2, ROBO4, ELP5, RBBP4, TBCD, ZMYND11, RSPH3, MTA3, CLTA, MYBBP1A, APBB2, HOMER1, TAPT1, HADHB, TOGARAM1, GGH, RBM42, AP2S1, ETFDH, HERPUD1, MED21, NDRG3, TMEM50B, DEF8, RAMP3, URI1, FOLH1, PHYHIP, UTP4, BAD, SOBP, NUDT9, USP30, PRUNE2, COPS8, LYNX1, TNK2, TMEM205, EXOSC10, TPM1, SHANK1, DCAF4, TCEA2, SLC16A2, MRPL48, DNAJC24, UBE2V1, ZNF575, PRDX5, STRAP, SMYD5, GPR68, CALU, NDUFB8, ZFAT, ANXA6, TMEM161B, AK5, ASRGL1, KIZ, POLR2I, HAGH, HYOU1, GLMP, RGS14, MYCBP2, HLA-C, SIL1, PCMT1, FLNA, RNF13, ATN1, SNAPC2, TBC1D13, CEPT1, HEXB, ELL2, MGAT4B, RAB5IF, SC5D, CRTAC1, STXBP3, TSC2, MATCAP2, INTS11, EMC4, PRMT1, ABR, MDH2, WDR7, CDC37, ZIM2, PCNX2, RPS6KB1, CIC, SPATA6, ATP6V0D1, PPP2R3C, YWHAE, PITPNB, PTPN5, MRPL19, PKM, MINDY1, ACTR10, HSF1, AK6, NEK4, DHX37, ADCY2, SPEG, CDK16, GTF3C2, CPSF1, MRPL51, STIMATE, PWWP3A, DUSP2, TMEM70, GARS1, MAP2K2, TRPM2, FPGS, CHD5, SDHA, CKMT2, PEA15, MBD4, SHKBP1, ELL, KLHDC2, PDHB, DERA, BIN1, AMFR, LDLRAD4, RASAL1, ATP5MF, ARHGEF9, ARIH2, CIAPIN1, VAPB, ZDHHC17, GPC1, LMF1, RIPOR1, MAP1S, B3GALNT1, JPT1, ABCC11, PTPA, TMEM8B, QTMAN, AKR7A2, PRKCE, SRRM2, APOO, DDX5, FKRP, ZCCHC17, P2RX7, FILIP1L, VPS50, CNOT3, INF2, PTPN23, CLU, ESRRG, INSYN1, BAIAP3, SNAP25, NR1H2, MARCHF6, RAB11FIP4, DEPDC5, RABL3, MT3, MAN2A2, STARD4, POLR2H, VSTM2A, SYT11, PPM1F, TKFC, CS, ANKHD1, ZDHHC5, PIP5K1A, CNDP1, ZUP1, YARS1, NPDC1, PTPRE, UGP2, C2orf42, PLEKHB2, ACAA1, TUT1, EPN2, SON, LRPAP1, CYB5R2, AGAP3, MRPL35, GNB1, EIF4B, BLTP3B, STX4, TRAM1, RAB4B, EPAS1, GRK2, UBAC2, ATG13, NECAP1, PSAP, CLPP, ZNF525, ARHGAP1, ANAPC10, HECTD4, SELENOW, CPSF3, MEIS3, NRCAM, DXO, RALYL, ARRB1, BMAL1, HAGHL, STT3A, STOM, RNF31, SF3A1, MFSD6, NUFIP2, STK11IP, COPB1, SETD6, ST6GALNAC6, HDAC3, DNAJC11, XPNPEP3, PRDX1, CD46, SUPT6H, ATP6V1B2, NPAS2, ENTPD3, PLEKHG5, FARP2, TXNDC15, UCHL1, RBFOX3, TRAPPC3, TENT2, DDHD2, DNASE2, SRSF1, CCDC91, KBTBD3, NAP1L1, KCTD1, CKB, ARHGAP35, SLC6A15, ARHGDIA, FGFR2, CRKL, NSF, BCKDK, P4HTM, SARNP, IFT46, RABGGTA, CIAO3, UNC119, MRPL9, SEC24D, MTM1, LANCL2, SPPL3, FAM193B, DIRAS1, SHC3, SEC22C, OXNAD1, CGRRF1, TMEM120A, MRPL28, SIDT2, GALNT10, CRHBP, ATP13A2, SNAP23, GDI1, HSPB1, RNF126, DHDDS, ILRUN, CMTR1, NDUFS7, SLC30A3, NFU1, MAPK10, PC, HIF1A, GBA2, SACM1L, SCG3, ALDH3A2, PON2, GIT1, PRKACA, ATG101, NMT1, NTN4, LARGE1, GPX3, DCTN4, EMG1, CHORDC1, SLC2A3, PLK2, CTSD, POLRMT, IRF3, MRPS33, RTKN, MFSD1, USP11, GOLPH3L, MXI1, NDUFB10, SHISA5, SIRT3, EIF4E2, OGDHL, GCSH, IDH3A, NIT1, STAG2, ANKRD40, HUS1, PIP4K2C, RAB3IL1, CHD9, SEC62, C18orf21, ALDH1A3, USP54, SARS1, SREBF1, TMBIM4, CORO1A, CDC42EP2, NOS3, COPRS, UCHL5, NDUFS8, APLP1, ARF3, PIN4, KLHL2, GRIA3, CDK5RAP1, KHSRP, INTS13, SMIM29, RNF144B, GBA1, MRPL52, PPAN, CHRFAM7A, C1orf56, NDUFS2, RPRD1A, PNOC, EFR3B, MAL2, XPO5, FAR1, ZNF519, CAMK2A, RPP30, ADCK2, FOCAD, MYLK, PLD2, PDXK, LEPROT, LARS1, MRPL24, TMEM165, NAA50, ABCF3, GTPBP1, STX8, BHLHE41, PPP3CC, PSMC4, POLR1C, MPDZ, ZNF576, PPIE, TMEM230, ARID4A, CACNA1B, TACC2, METTL13, TAGLN3, MRAS, GRINA, NEURL1, TMBIM1, SBNO2, FTH1, BECN1, C11orf58, TMEM259, ERF, CASD1, GOLGA7, PIKFYVE, TIMM21, ZYX, LRRC51, PPP1R2, DLG4, ATP2B1, ATP6V0A1, ATL1, TRAPPC13, EIF5, DCAF8, ITGB7, PSMD12, SPRED1, ECE1, EXT2, BMERB1, ADORA2A, GABRA2, PPP2CA, DUS1L, NCSTN, MAP7D1, MYH14, MGRN1, ARL1, CSTF3, PAK4, CNOT12, TMEM138, ING3, LIN7B, FADS3, SLC25A25, FYRD1, SPOCK1, CTBP1, RHOC, PEAK1, KDSR, EPB41L1, SSR1, GTF3C1, B3GAT1, PTK2, CD68, TMEM176A, APP, PNPLA6, FHIP1B, ATP2B4, SHC1, ARMCX2, ZNF420, ARF4, MLST8, AAMP, DNAJA4, NPC2, DBNL, SLC30A5, PSMD3, TPRA1, FLOT1, ALDH18A1, WBP2, ALG8, GRIPAP1, RBL2, TRAPPC14, LGMN, KDM2B, STX16, TIGAR, RMDN3, ST3GAL4, FKBP8, XPO6, GCDH, SIRT2, ARPC2, DCAF6, UBL7, AKR1A1, PEDS1-UBE2V1, RELA, AARS1, ATP6V1H, VPS51, TSPAN4, ATP2A2, EFEMP2, TCF25, BCAS3, SH3YL1, PLCH2, SLC25A5, PGS1, ENO2, ITGB1, TMED1, REXO5, SLC4A2, TAGLN, RPS11, WDR25, ERC2, AMPH, TLE4, WNT10B, CCDC61, METAP1, CALM1, DCAF11, CREM, AARSD1, ALDH2, EPB41L3, MTRR, POP4, FBLN5, ZNF687, THRA, NR1D2, IL34, NGEF, RTN4RL2, TFB1M, CHRDL2, GPRASP2, GNB5, GPN3, FCSK, FDPS, MACROD2, PTRH1, PAK1, SYT3, FBXO21, MTUS1, HSD17B11, MAST2, PARN, HSPA8, WDR48, GZF1, PSMB5, ZBED11, SAE1, GOT1, P4HB, LETMD1, TAMM41, NRDC, OCIAD1, USP25, NSA2, ISG20L2, FBXL19, RAPGEF2, DPP7

Column: NIHMS1737338-supplement-2.xlsx-9-Gene_Symbol
Caption: 55 isoform co-expression modules by analyzing the gene and isoform transcriptomes (Tables S8 and **S9**)
Genes (796): NAALADL2, DYNC2I2, BOC, TSPAN7, FKBP10, PCDH15, TAGAP, MBNL3, CFAP61, UNC80, CASZ1, SDR9C7, GMPR2, NHLH1, STXBP2, FNTB, TMEM108, AKAP13, CPNE8, ZBED11, SLN, MAB21L1, PLK3, ETV5, CNR1, LHX1, OSBPL3, KDSR, SPRY1, SLTM, MRPL55, LITAF, SPOCK2, ATAD3A, RBPJ, PIGN, DISP3, SLC29A4, NXPH4, TMEM116, KLHL4, MDFIC, WNT11, PTPRD, TMTC2, RGMB, CNTN5, TTC3, SPON2, WDR19, TMEM67, PRLR, FOXP4, LIN9, FGFR4, CILP2, PTPRM, RPP38, GXYLT2, CCDC191, IRX3, DNM1L, CDH3, PDE11A, ADGRL3, FZD1, PLEKHG1, SLC25A21, C4A, KATNIP, CHPT1, KCTD8, CHRM5, ESRRB, NDST3, SART1, SLC12A4, ADCK2, ZNF423, TES, SCUBE2, PHYKPL, PVR, KHDC3L, INSM1, ZNF664, MAP3K6, APOL4, CEMIP, MTRR, TTC23L, RCN1, SHF, MRPL24, ZMYM5, SMCO4, KDELR2, ADAM15, ERBB4, INTS11, METTL17, CALB1, EOMES, C19orf25, LYPD5, GLIPR2, ZNF667, NPTN, IL11RA, CYP39A1, LTC4S, BAZ2B, CCN4, GYPE, TTC38, NECAB3, APTX, DDX11, TMEM255B, IKBKB, KIF25, EIF3G, FRZB, FLNB, PELI2, IRF7, PPIF, ZNF660, CYYR1, CCDC39, BCAR1, DDX31, BTBD3, PRMT5, PCOLCE, DCHS2, RARG, PTGER3, NAT10, MGAT4A, FOXP2, PTPA, ADAMTS12, CCDC51, SPINT1, USP8, TRIT1, NAV2, CRTC3, ZGRF1, GRIA4, PLK4, CHST15, ZNF385D, CBS, CYP26B1, HFM1, STAC3, MFGE8, IRAK3, LYST, SLITRK5, MTA3, EIF4G2, PRKAG1, DSCC1, GRIK1, PNOC, GRM7, MICAL3, SAXO5, TLL1, EPS8, SPDL1, PLIN3, SMTN, SPATA7, PID1, SDK2, HS3ST2, CACHD1, PTCH1, NT5C3B, SLFN11, PLPP4, PDLIM3, FADS2, PCM1, PLAUR, SP110, CD68, FLNC, BHLHE40, GK5, REX1BD, LOXL1, CASP6, NME3, STAU2, WASHC2C, MBOAT1, EXO1, RELN, NAAA, ARHGAP6, MTMR4, FREM2, BIK, WNK2, GHR, BCL2L12, NDNF, GRIK4, CD209, TCF12, SIGLEC9, PCK2, OBSCN, GPR68, NPHS1, TKFC, RPL27A, TMEM218, MYB, SPIN3, POFUT3, PDCD4, PTPRG, ATF1, CDK6, DDX43, TRPC3, RIN2, ALKAL1, MEGF6, CRB3, TM9SF1, SEMA6D, BTN2A2, WWC2, AARD, TMEM223, ENKD1, LOXL2, SLC32A1, POSTN, ITGAL, LGR4, SULT1A1, SNRPG, GDF10, KCNN2, EPS8L2, MAPK9, PRXL2C, ZIC2, GDPD2, PRKG1, ILKAP, PTF1A, RCCD1, NMD3, PRTG, PDE1C, DHRS2, CYP4A22, RPL37A, INPP5B, EGLN3, MTARC1, USP36, MAP7D3, C2orf81, PTGR1, CYP26C1, ANO1, CCDC102B, NPEPPS, FNDC5, SNX16, C12orf75, ARSD, TFAP2A, EPHA8, GFRA1, EMP3, PLD5, F12, COL6A2, INSM2, STK36, CLCC1, NTF3, DYRK3, CLDN22, PPP1CA, DMGDH, OCIAD1, ZNF573, DPF3, WNT9B, PXDNL, NEUROD1, BDH2, LRRC36, RASA4B, ESRRG, ANG, CARD8, IL17RC, NDUFC2-KCTD14, SLC16A4, PRDM8, SYT2, HSF1, CIDEB, IGFLR1, ZNF880, TENM3, IRX1, CDPF1, IL4R, SDC2, RTTN, TGIF2, NFATC1, GREB1, ITGA7, TYROBP, SSTR2, GRID2, LHX5, RNF130, ALDH3A2, JMJD8, DACH1, WDR49, KANSL2, ROR1, NRP2, SEMA6A, CAPN7, CCSER2, RASA4, ZNF283, NUP85, CCNJL, BRD8, A4GALT, DEPDC7, ATOH7, ARRDC3, GATD1, FAM234A, DDX23, SIPA1, MMP14, PPFIA2, GAD1, TMEM98, ATG4B, CUBN, TUT7, RNF135, FRMPD3, GALNT11, RUBCNL, RYR3, SUPT20H, WDR90, PTPRS, SLC15A5, SLC6A16, MFAP4, ALDH1A3, LGALS3BP, GALE, MTIF2, SPNS2, UBE2I, EPCAM, HIC1, ARHGAP24, BMPR1B, NUMA1, SERPINA1, IRX2, VPS52, UTP6, RPH3AL, SEPTIN6, CRYZL1, ZIC3, ARHGAP20, MYLIP, WNT7B, SMOC1, SEC24C, CMTM7, PODN, RPL18A, HCAR2, ZNF385B, ZIC4, SEMA3D, CBFA2T2, ZNF215, SFMBT2, ATG10, ERN1, PLXNB2, KIAA1614, MS4A8, KCNK6, RDH5, PKM, FZD10, EPHA4, PRR5, APBA2, ADGRG1, OR2L2, FAM13A, TRIM5, SLC75A1, CFAP298, DRD4, NGFR, SLC38A8, C2CD4A, COL6A6, INTS14, PCSK9, TRPM3, SMAGP, COL21A1, ARPC5L, HHAT, SLFN13, UBASH3B, COQ8A, FGF5, CPLX2, C1QTNF3, TTPAL, ZNF175, RNASEH2C, RUMY1, MAML1, RASAL3, KCTD14, METAP1, LARGE1, TNXB, SCMH1, GAS2L3, BCAR3, DENND1C, SPON1, WDR77, TRARG1, ADISSP, ELN, SLC46A1, ADGRL2, PLAA, C1orf94, MINDY1, EYA2, AFAP1, HMCN2, POMT2, ARF3, GREB1L, SH3RF1, PGF, ZNF577, IQCN, HS3ST3A1, TTC7A, VIT, RSL1D1, CENPK, PRCP, DHCR7, CADPS2, LINGO2, AANAT, GPC3, IGFBP7, CHD7, ARHGEF6, PBX3, CDK3, WWP2, TENT5A, DPY19L3, KCNIP4, CGAS, UFD1, YAP1, METTL1, PXDC1, DCUN1D2, CORIN, DNAJB11, DTWD1, MEGF10, USP24, KCNMB3, SLITRK2, CRACR2A, TK1, FST, GRTP1, TRAF3, LCAT, DPH6, TXNDC12, SKOR1, CXCR4, GRIK2, FAM47E, BAIAP2, RNF43, UBR3, NUDT17, ATOH8, GABRE, L3HYPDH, DNAI4, ZNF536, MSX2, UROS, CFLAR, ROBO3, TNIP1, SIRAL2, INCA1, UXS1, SELENOS, IL10RB, SPTB, TENM2, RBM4, RPL36, LHFPL2, RORA, COL28A1, DNASE1L1, NPAS3, CNTD1, C16orf95, GLI1, IMPDH1, CECR2, PREX1, PCBP3, ANKRD55, ZNF385C, ZFHX3, SPATA6, ATP8A1, TSPAN4, ASPG, KIRREL2, EPB41L4A, NTNG2, ETV4, SMN2, KIF12, SH3GL3, FAM89A, SDC1, VGLL3, MDFI, MIPOL1, ADCYAP1, FAM177A1, INSRR, PAX2, PAM, ZFAND6, FGF11, NAV1, NT5C, SYNJ2, ADPRHL1, ELMO2, MYOZ2, TRIB2, ORC6, PRMT8, CCDC3, DENND2B, ZSCAN18, BMP1, DMD, SLC1A6, REPIN1, CD9, THSD7B, SPMIP4, ADARB1, CDH12, NFE2L3, CLP1, MICU2, FZD7, SP5, EPHX2, NHEJ1, FREM1, GALK2, PROCA1, MAN2A1, GDPD5, GRHL1, PDCD10, C20orf96, ANK3, NRG1, PRPH, BRD10, DRAM2, NAIP, TSEN2, SMAD4, POU5F1, METTL15, GINS3, MAPK10, CDH11, LRBA, SAMD3, TRMT6, CMPK1, COL9A2, ADRA2C, TRAPPC6A, TBC1D1, NDUFS3, ENTREP1, ANKS1A, BCL2L11, WNT5A, DCLK1, COL23A1, SLC19A1, QTGAL, TTC21B, DHDDS, ZIC5, SLC38A10, DIPK2A, GALNT12, OLFML1, PHF20L1, HNRNPF, WNT2B, AMDHD2, PAX6, SIMC1, APPL1, CNPY1, DSC2, CA12, VRK2, ZIC1, RBMS1, CHRDL1, DIO3, FAH, MIXL1, CA8, DPH5, UNC5C, FAM107B, CCDC80, TESMIN, MCC, NHLH2, CLUL1, KANK1, EBF3, SCFD1, ODAD4, NF1, INAVA, NFATC4, CEP112, PLEC, PIRT, SH2D6, ARFGAP2, TMEM25, SNRPB2, NDP, HDHD2, GALT, NDE1, YBEY, RAVER2, PSMA1, KRABD3, ADAMTS6, NAP1L1, RASSF10, ST6GAL1, PDPN, ERMARD, ZNF750, STK32A, ARHGEF5, SPHK2, AOX1, ZZZ3, GOLM1, ZNF644, IMMP2L, LTBP4, MTRF1L, PRL, CCT6B, SHANK2, NOSIP, MTUS1, E2F3, TCP10L, PRPSAP1, NYNRIN, TRMT13, MPP3, TEX15, TNC, NABP1, CRTAC1, NR2E1, LIPT1, GHRHR, TMEM143, GFPT2, CHRNE, SLC18A3, PKN3, SH3YL1, RASA3, SLC1A5, GSN, ADAMTS7, SH2D2A, PTPN13, SIPA1L3, LYPD1, WNT16, TEX14, PIBF1, HUNK, ST7L, MGA, ZNF350, LTB4R, TDRD5, NDRG1, FRMD4A, ZNF765, C15orf40, EEF1D, GAB1, ARHGAP4, B9D1, WDR59, M6PR, EBF1, RBMS3, PLCH2, EDNRB, HMGXB4, OSBPL1A, MEIS1, CYP4A11, TAF4B, LRRC38, WDR73, FBXL15, CES3, FOXO3, TFDP2, ATP10D, TSPAN33, SLC7A9, PDIA5, PLEKHA5, GLDC, HSPH1, CRTAM

Column: NIHMS1737338-supplement-2.xlsx-9-Ensembl_Gene_ID
Caption: 55 isoform co-expression modules by analyzing the gene and isoform transcriptomes (Tables S8 and **S9**)
Genes (793): TXNDC12, ZMYM5, PTF1A, RUMY1, LTBP4, SLC18A3, PTPA, ARRDC3, DCHS2, HMCN2, HSPH1, TMEM143, KANSL2, DNAJB11, RGMB, PAX2, JMJD8, HHAT, HSF1, RBMS1, PDE11A, KCNK6, CHRDL1, C1QTNF3, GYPE, CD209, SH3YL1, CORIN, ARHGAP20, BAIAP2, SFMBT2, PRKG1, IL10RB, RELN, LARGE1, NDUFC2-KCTD14, NOSIP, SEMA3D, GAS2L3, C16orf95, YAP1, ATG10, CD9, EPS8, PTPRM, DSC2, NXPH4, EBF1, E2F3, TCP10L, ODAD4, EPB41L4A, ORC6, FREM1, SMAD4, FOXO3, HS3ST3A1, SLTM, SNRPB2, GALNT11, TUBB8B, TTC7A, TENT5A, TSEN2, NMD3, SLC12A4, GREB1, WNT7B, USP36, SLC7A9, ADGRL3, ALDH3A2, FNTB, SH2D6, CEMIP, CRACR2A, PID1, TMEM67, CMPK1, EMP3, PTPRS, REXO5, TRIT1, SERPINA1, ITGA7, ZNF750, MEGF10, PDCD4, EGLN3, KIF25, GRIA4, MTRR, ESRRB, UFD1, TRIM5, PIGN, ERMARD, C1orf94, TMEM218, PRMT8, PROCA1, CNTN5, VPS52, ETV4, LIN9, MFGE8, TSPAN4, TK1, LIPT1, TES, NHEJ1, MTMR4, PHF20L1, PBX3, ENKD1, SLC6A16, STAC3, HMGXB4, TSPAN33, CHRNE, CCDC102B, DISP3, PCOLCE, GPR68, TRPM3, EPCAM, PRMT5, TFDP2, NGFR, SH2D2A, ANO1, CFAP298, LTC4S, L3HYPDH, RBPJ, IRX3, ALDH1A3, ZNF350, GMPR2, LRRC38, KIF12, AKAP13, CILP2, SEC24C, BCL2L11, B9D1, RNF43, RPL36, BMPR1B, NDRG1, ST7L, RASAL3, ZNF423, CADPS2, ANKS1A, DIPK2A, GRHL1, NAIP, DMGDH, GALK2, FGF11, HFM1, METTL15, IRX2, PRCP, MAN2A1, DRAM2, CHRM5, SLITRK5, C20orf96, SLITRK2, PLK3, GREB1L, TKFC, NFATC1, CBS, GAB1, ARFGAP2, TTC23L, ETV5, HDHD2, DNASE1L1, NDNF, DDX43, DSCC1, RTTN, TAGAP, PCDH15, BRD10, POFUT3, BTBD3, IQCN, LGALS3BP, ENTREP1, GRTP1, APOL4, C2CD4A, ZNF667, PRR5, NYNRIN, ASPG, DNM1L, ZIC2, SEMA6D, FNDC5, RSL1D1, FST, TRAF3, ESRRG, UNC5C, NAV1, GHR, SPRY1, C12orf75, RCN1, WWP2, PVR, ZGRF1, DPY19L3, GALE, SMCO4, SMN2, TMEM255B, FAM177A1, BCAR1, UTP6, OLFML1, NAALADL2, CFAP298-TCP10L, ATOH7, INSM2, ATG4B, TAF4B, RYR3, IKBKB, ARHGAP6, ADAMTS6, CAPN7, REX1BD, FZD1, OBSCN, SULT1A1, TESMIN, ADRA2C, SLC15A5, GHRHR, PCM1, COL28A1, SIRAL2, COL6A6, FZD10, WNK2, HS3ST2, PDPN, TMEM98, METTL1, RIN2, IMPDH1, GOLM1, SPINT1, SIGLEC9, SP5, POU5F1, MAP3K6, CLP1, GSN, CLDN22, LHFPL2, SIPA1, INTS11, RBM4, HNRNPF, WNT2B, SCMH1, WDR19, CLCC1, SSTR2, SEPTIN2, MBNL3, CPLX2, EPS8L2, DIO3, SLC75A1, PLEC, EOMES, PLCH2, INTS14, TENM2, PRPSAP1, KDELR2, NT5C3B, MSX2, ATF1, TSPAN7, SPNS2, MPP3, WNT16, GABRE, KDSR, SH3RF1, CCDC51, CHPT1, ATP10D, MCC, FKBP10, MGAT4A, COL6A2, NAV2, PLEKHA5, CFAP61, PXDC1, SLC19A1, PRPH, SYT2, METAP1, DDX31, VGLL3, MMP14, CD68, CDH3, RNF130, ZNF577, CARD8, ADAMTS12, ADGRG1, NFATC4, NRG1, CYYR1, STK36, COL21A1, NTF3, PCK2, ZIC5, LINGO2, PTGR1, DMD, EIF3G, STAU2, ZZZ3, WDR59, KCNMB3, SLC16A4, AARD, PLIN3, PTPRG, ALKAL1, NEUROD1, CRTC3, FAM13A, SAMD3, APPL1, FGF5, PLD5, PLAA, DEPDC7, PKN3, CYP26C1, LITAF, IL11RA, MRPL24, KANK1, WDR73, ZBED11, FOXP2, PIBF1, SLC25A21, PAM, DTWD1, OSBPL1A, TDRD5, NUMA1, CDK3, KATNIP, FAM47E, NAP1L1, GAD1, CHD7, ZNF660, FRMPD3, USP8, PTPN13, ATOH8, ITGAL, ARPC5L, UROS, TTC21B, TRMT13, ZNF175, WASHC2C, ILKAP, ARF3, CENPK, WDR49, GRIK4, ZNF385D, MYOZ2, NPEPPS, CYP39A1, ERBB4, CGAS, PHYKPL, TTPAL, SHANK2, CCSER2, LGR4, PWWP3A, WWC2, SPIN3, OSBPL3, TMEM108, PPP1CA, RASA4B, WNT11, BOC, CYP4A22, TMEM116, PRKAG1, POSTN, YBEY, SLC38A8, NDE1, ZNF385C, LCAT, GRIK1, CALB1, PKM, ARHGEF6, NDP, SLFN13, COL9A2, PPIF, ROR1, CMTM7, AOX1, PCSK9, TCF12, STK32A, ARHGAP24, INAVA, PLPP4, C4A, UBR3, COL23A1, DENND1C, NPHS1, DPH6, ERN1, BAZ2B, DNAI4, SLC29A4, PTCH1, CCDC80, DDX11, GINS3, PLAUR, KIAA1614, CUBN, MEGF6, SNRPG, INSM1, TRPC3, ADAMTS7, PPFIA2, RBMS3, CA8, SEPTIN6, MAPK9, PRTG, TBC1D1, MTA3, ADISSP, SART1, SMTN, LYPD1, ATAD3A, MAML1, SYNJ2, REPIN1, RAVER2, PRLR, HCAR2, NUP85, TRIB2, CYP26B1, CRTAC1, GXYLT2, ELMO2, GRIK2, SCUBE2, MICU2, NT5C, SUPT20H, FGFR4, FZD7, TRAPPC6A, RNF135, ZNF385B, CNR1, FRZB, EDNRB, NABP1, SPDL1, DHRS2, CLUL1, PRDM8, ZNF215, LHX5, TM9SF1, TUT7, PLEKHG1, GLDC, FLNC, SIMC1, MEIS1, SKOR1, CCNJL, LYPD5, C15orf40, MRPL55, BDH2, F12, CCT6B, CNPY1, UNC80, ZIC1, INSRR, LRRC36, DRD4, RASA4, APBA2, FAH, VIT, DDX23, UBE2I, TEX14, SP110, AANAT, PGF, SAXO5, CFLAR, NF1, TRMT6, DPH5, EPHX2, SLFN11, ADCYAP1, PRXL2C, SPATA6, STXBP2, SDR9C7, AFAP1, SLN, PELI2, EBF3, GLI1, ZNF593OS, EEF1D, RPL37A, BCAR3, CPNE8, PXDNL, CRB3, SDC1, SLC38A10, LOXL2, UBASH3B, BIK, PNOC, OR2L2, CYP4A11, TTC38, NPTN, RPL18A, NECAB3, CDH11, GALNT12, THSD7B, DPF3, BRD8, VRK2, KCNIP4, MYLIP, MBOAT1, TGIF2, METTL17, SLC1A5, CNTD1, MAP7D3, FLNB, MTUS1, CA12, RNASEH2C, FADS2, MYB, CASZ1, SLC46A1, ZNF283, ADPRHL1, NUDT17, DYNC2I2, PDIA5, ANKRD55, GLIPR2, BCL2L12, APTX, GK5, CECR2, TMTC2, PTGER3, MIPOL1, GATD1, NFE2L3, TNIP1, TNXB, CEP112, CRTAM, RDH5, IGFLR1, KHDC3L, OCIAD1, SDC2, SCFD1, MFAP4, TYROBP, KCNN2, FOXP4, DENND2B, TLL1, ARSD, NTNG2, TMEM25, CDK6, NDUFS3, ZSCAN18, SPOCK2, PIRT, GRM7, EIF4G2, FRMD4A, PTPRD, DHDDS, PLXNB2, PSMA1, KCTD14, PCBP3, NAAA, PDCD10, FAM107B, KRABD3, EXO1, RPH3AL, CIDEB, CDPF1, MIXL1, CXCR4, DYRK3, ZNF664, MAB21L1, ZNF536, CACHD1, DCLK1, PDE1C, FBXL15, IMMP2L, RORA, M6PR, NHLH1, MINDY1, IGFBP7, SLC1A6, PREX1, CBFA2T2, NRP2, IL4R, NR2E1, GFPT2, SELENOS, WNT5A, HIC1, TEX15, MTRF1L, KLHL4, GRID2, SPON2, EPHA4, IRX1, RPP38, DHCR7, ATP8A1, TRARG1, BTN2A2, ZIC3, CDH12, MDFI, RPL27A, GDPD2, ZIC4, ZNF880, ADGRL2, NME3, SLC32A1, ZNF573, SMAGP, PAX6, SPMIP4, HUNK, AMDHD2, SPATA7, ANG, SPTB, ADARB1, USP24, NAT10, SNX16, ZNF765, RARG, LOC400499, DCUN1D2, WDR90, SDK2, NPAS3, ARHGAP4, TENM3, CRYZL1, RASA3, PLK4, ZFHX3, GDPD5, MTARC1, SPHK2, FAM234A, SEMA6A, ZNF644, ROBO3, TTC3, UXS1, IL17RC, CHST15, PODN, RCCD1, RUBCNL, MICAL3, FAM89A, WDR77, WNT9B, SH3GL3, PDLIM3, LYST, PRL, LOXL1, LRBA, NHLH2, TMEM223, COQ8A, MAPK10, CASP6, TFAP2A, A4GALT, GFRA1, NDST3, RASSF10, INPP5B, BMP1, KCTD8, KIRREL2, CES3, MGA, C19orf25, LTB4R, EYA2, CCDC3, ADAM15, MDFIC, SMOC1, QTGAL, GPC3, MTIF2, ELN, IRAK3, ANK3, ZFAND6, ST6GAL1, ADCK2, EPHA8, TNC, INCA1, MS4A8, FREM2, CCDC191, IRF7, POMT2, SIPA1L3, ARHGEF5

Column: NIHMS1737338-supplement-2.xlsx-10-Gene_Symbol
Caption: 55 isoform co-expression modules by analyzing the gene and isoform transcriptomes (Tables S8 and **S9**)
Genes (506): PBX2, SHCBP1, LBR, FRYL, DOK5, DENND1A, CDCA3, MTAP, FKBP14, EMX2, ZWINT, TOP2A, POLA2, CKS1B, CHAF1B, CEP152, CDH23, CDO1, RUMY1, NCAPD3, APOLD1, DHFR, FBXL5, SMC4, CENPA, PDGFD, INTU, H2AC16, PLAG1, UNG, FOXM1, CDCA7, ADGRL2, DCAF16, LRRCC1, NASP, DNA2, KCNH7, ZC3H12C, CDON, GULP1, CCDC14, SLC7A3, CENPE, CENPO, SP1, WDPCP, RCCD1, GLI3, STK26, GLI2, PABPN1, KNTC1, FZD8, SAXO6, MASTL, SEPTIN9, ROR1, KCNN3, SEPTIN10, FAM111A, CDC25B, REST, TMTC3, CDC45, STON1, RUMY4, DEPDC1B, RAVER2, CKM, MIDEAS, CNTLN, NDC80, HEG1, ZNF844, PIMREG, AFG1L, CYP27C1, HES1, KIF18A, CDK6, GOLGA4, TYMS, MOCOS, HK2, CNTRL, PRC1, FILIP1, STON2, PRR11, TUT4, GPR156, FOXK2, CKAP2L, ZNF219, GMNN, ZNF516, BRCA1, TCF3, CDC20, UBE2C, CDCA5, SPAG5, ESPL1, PTER, CCND1, ECT2, ERCC6L, AURKA, POC1A, NUAK2, PKN2, RAD51AP1, RRM2, NFATC4, LIPG, STAG1, MCM2, SCAF11, PPM1K, MANEA, SKA1, ASAP3, H2AZ2, UTY, FANCA, DCT, SMC1A, CLSPN, TMEM245, C5orf34, EXO1, PCNA, E2F2, RGS3, MPHOSPH9, IMPA2, TTK, E2F7, KIFC1, PPP6R3, TUBA1C, SDCBP, CTNNAL1, CCNA2, MOB1A, LEF1, HJURP, COL4A6, DLX5, KNL1, ZNF687, WWTR1, DUSP10, NR2E1, HDAC9, TFDP2, ZNF816, PAX6, ARHGAP11B, RNASEH2B, RUMY2, CHD4, TCF12, CDK2, DDR1, AURKB, ZNF90, HMGA2, SOX9, GCFC2, ASPM, CDCA4, MIS18BP1, RFC3, ZGRF1, NOL9, MSH5, FANCB, PLEKHA7, MAP2, PHF21B, BLM, CIP2A, SRC, SMAD5, SORBS2, FRMD5, TONSL, FGFR1, POLD1, XRCC2, ITGB8, NUP210, MTX3, BNIP3, WEE1, TTF2, MYBL1, BORA, CDCA2, BBX, TCF7L1, PTTG1, PHF19, E2F1, TUBGCP3, KMT5A, E2F8, MAP3K20, SHMT1, MYBPH, CDC25C, SOX6, ATAD2, EXT1, HSPA4L, CNOT1, UBE2T, KCNT2, EPHB4, TIMELESS, MEGF10, CDT1, BTG3, LRIG3, TCF4, RAD51B, TNNC1, BIRC5, CPAP, PBK, CENPU, KIAA1958, FZD2, PRPF40A, RPS2, NEK2, KIF2C, ZNF726, DPF2, TTC17, RAD51, BRIP1, TGIF2, PAICS, DUSP16, CCND2, COL11A1, POLQ, ZNF704, SEPHS1, TPX2, NCAPG2, SOX3, CHEK2, OTX1, STK17B, KIF21A, RAD54B, CDK1, DDX39B, NCAM1, FAT1, KIF15, ZNF724, COL2A1, ATXN7, CCNB1, DNAAF5, MYBL2, HDAC1, CENPM, TNNC2, CENPC, FOXN4, NUP54, CKAP2, VPS13A, FHOD3, PTPRF, MUTYH, DEPDC1, SPC24, FAM162A, KIF23, CDC6, CCNB2, SMARCE1, LIMD1, SREK1, FAT3, MKI67, ZNF492, KIF20A, MYOG, BUB1, MCM10, RBM26, QKI, FANCD2, CENPI, KIF4A, MAGI1, CELSR1, RMI2, MYO3A, RECQL4, TRIM59, SHROOM3, ABCC4, NCAPH, IQGAP3, STIL, SLC37A4, RTKN2, AGO3, PSRC1, ERI2, TROAP, RAD54L, NECTIN3, HMMR, VIM, GRIA3, KIF22, HEY1, UHRF1, DPH6, NEIL3, KDM7A, ZIM2, PROSER2, SLC25A25, TENM4, PTBP1, SPICE1, LTBP4, CENPL, TNFRSF10D, ANTXR1, NOS1AP, ANP32E, CCNE2, MCM8, HASPIN, DTL, SGO2, MMS22L, PLK4, NEDD4L, MYL11, CDCA7L, SAP30, ARHGEF39, SMC2, KIF18B, CUL4A, GPC6, TMEM123, PKMYT1, YAP1, ARAP3, HS6ST2, H2BC11, PARD3, CMBL, SPATA13, PCLAF, NEDD1, ARID3C, KIF14, MYH3, EPHA2, MYT1, HEY2, TK1, CHAF1A, GCNT2, TACC3, BUB1B, GPC4, CEP55, USH1C, MRC2, TNNI2, SCN5A, MXD3, DENND5B, SACK1D, SYNE1, FBXL7, OIP5, PTAR1, SKP2, KNSTRN, NDUFA12, DLGAP5, PTPN13, SPC25, KIAA1217, KIDINS220, ZEB1, TMX1, STK33, ATAT1, ATAD5, CENPF, MELK, RACGAP1, NUF2, SRGAP3, INCENP, NDE1, MCM3, PAWR, CHEK1, SCML1, ZFP36L1, RRM1, GPC1, NSD2, PLK1, IQGAP2, WDR62, KIF11, MSI2, NDST4, CKS2, HMGB2, CDKN3, RFC5, AGO1, CDCA8, NUSAP1, SKA3, SALL3, GART, RFXANK, TFAP2C, ERF, SALL1, SCMH1, LFNG, STOX2, LRP4, MDC1, CNTROB, TICRR, XPO1, PALLD, NOTCH1, BSG, MASP1, RFX3, ORC1, AJUBA, CRB2, TRERF1, CCNL1, PUF60, HELLS, LDHA, RFFL, CREB5, SEC31A, DLK1, ELAVL1, C21orf58, CENPN, MCM5, CEP135, TRMU, MAD2L1, MID1, DNMBP, NCAPD2, GSX2, CYBRD1, GINS4, SGO1, SFRP1, DERL3, CASQ1, FLNA, WDHD1, BOC, ARHGEF19, TP53, GTSE1, FBXO5, MAZ, FSD1L, H2AX, FBXO32, PIF1, GAS2, NOTCH3, NRG1, FANCI, CRB1, EFNB1, DACH1, PLA2G3, DHX40, PHF21A

Column: NIHMS1737338-supplement-2.xlsx-10-Ensembl_Gene_ID
Caption: 55 isoform co-expression modules by analyzing the gene and isoform transcriptomes (Tables S8 and **S9**)
Genes (502): DEPDC1, NOTCH3, TNNC2, HSPA4L, NUF2, SORBS2, ANP32E, LBR, VPS13A, CCNA2, KNSTRN, DLGAP5, NUSAP1, GLI3, FAM162A, SP1, DENND5B, HS6ST2, MAP3K20, SLC37A4, SKP2, MPHOSPH9, CIP2A, NASP, NOTCH1, OIP5, MYBL1, UBE2C, PBK, C5orf34, SHMT1, TTC17, HJURP, RAD54L, AGO3, DDX39B, PROSER2, SRGAP3, FAT3, CDON, TIMELESS, RFFL, HDAC1, NCAPG2, AURKA, UNG, CPAP, MAD2L1, PCLAF, KIF21A, SKA3, RAD51, PIMREG, GCNT2, MOB1A, MCM2, TCF3, SEC31A, MTAP, ZIM2, HEY2, CDCA2, USH1C, TMX1, IQGAP3, PRPF40A, TMTC3, FZD2, TPX2, RGS3, KIF23, MTX3, DENND1A, MEGF10, WDHD1, DNA2, BRIP1, PAICS, RAD51AP1, NFATC4, RACGAP1, HELLS, SPATA13, NEIL3, TENM4, GSX2, FAT1, AJUBA, DOK5, E2F2, TYMS, GCFC2, TTF2, PAX6, CDKN3, GAS2, ESPL1, BSG, ZFP36L1, RUMY1, DPH6, TONSL, RUMY2, REST, DCAF16, POLA2, EXO1, SGO1, FOXM1, CDC20, PUF60, WEE1, IQGAP2, CDCA4, FLNA, KCNH7, DCT, PTTG1, ELAVL1, NSD2, CDCA8, SCML1, PARD3, PKN2, TRIM59, CRB2, CDH23, TNNC1, CCNL1, MIS18BP1, NOS1AP, INTU, FANCA, PKMYT1, INCENP, SAXO6, CDC45, CENPI, ATAD5, CYBRD1, FSD1L, NCAPD3, EFNB1, FAM111A, MCM8, RFX3, TNFRSF10D, CASQ1, ASPM, PSRC1, ROR1, RBM26, NUP210, RFC3, SEPTIN9, GPC1, ECT2, CEP55, BTG3, GLI2, FANCD2, ORC1, GMNN, CLSPN, EPHB4, ARHGEF19, KIF15, RFXANK, BOC, MAP2, ADGRL2, CENPO, POLD1, MCM10, BORA, NEK2, RRM1, H2AZ2, CHEK2, FOXK2, CELSR1, TUT4, COL4A6, OTX1, LFNG, STAG1, ZNF219, CDCA5, BNIP3, SCAF11, TFAP2C, RNASEH2B, CDC25B, PAWR, SMC1A, FANCB, KIF22, TCF7L1, SGO2, MYOG, LRP4, LIMD1, CDK2, XPO1, CKM, POC1A, FZD8, ARID3C, CEP152, NCAM1, PHF21A, SEPTIN10, RPS2, GRIA3, CMBL, HES1, KNTC1, MYL11, YAP1, BBX, CREB5, PRC1, MSI2, RUMY4, ZNF492, TTK, CDK6, MIDEAS, ZNF516, ERI2, H2BC11, SHROOM3, BUB1, PLK4, STON1, DHFR, TUBGCP3, HMGB2, MELK, KIF4A, ARAP3, ZNF816, LEF1, TP53, SHCBP1, SPICE1, ATAT1, HMGA2, PCNA, NEDD1, RAD54B, SALL3, AFG1L, ZNF724, KIF18A, WDPCP, CCND1, TUBA1C, CENPE, HMMR, CHD4, TK1, SMARCE1, SKA1, DHX40, SMC2, COL11A1, PLAG1, C21orf58, GTSE1, TICRR, CDO1, MYBPH, DDR1, NOL9, PTER, CDCA7L, NR2E1, H2AX, CDC25C, CDCA3, WWTR1, NECTIN3, KDM7A, ZNF90, ERCC6L, MSH5, MCM5, E2F8, PIF1, CNTROB, FHOD3, KIAA1217, CENPN, DUSP16, CYP27C1, PLA2G3, MUTYH, STON2, SCMH1, KIF2C, SALL1, ZEB1, MXD3, KCNT2, NCAPD2, KMT5A, FBXO32, TOP2A, SYNE1, UTY, MCM3, PHF19, GART, PLK1, NDUFA12, CNOT1, CDT1, TCF12, IMPA2, LRRCC1, NRG1, GPR156, RECQL4, HEY1, ASAP3, CENPC, CENPM, CENPA, CENPL, STK17B, HASPIN, PRR11, XRCC2, LDHA, NDC80, DLK1, GINS4, ARHGEF39, EXT1, KNL1, NCAPH, CEP135, CHAF1A, TMEM245, NEDD4L, BUB1B, GPC6, FOXN4, SMC4, MANEA, TROAP, MMS22L, CDC6, CKAP2L, VIM, MKI67, SAP30, ATAD2, ZWINT, KIF20A, ATXN7, MDC1, AURKB, DERL3, FRYL, PDGFD, CENPF, BLM, HDAC9, CNTRL, AGO1, RAD51B, MASTL, ZNF726, KIDINS220, PABPN1, PTBP1, KIF18B, RRM2, DTL, FBXO5, ZNF844, CKAP2, RCCD1, E2F1, LRIG3, FGFR1, SREK1, CKS2, PTAR1, KIAA1958, ZNF687, APOLD1, DEPDC1B, ZNF704, MOCOS, FBXL7, FANCI, ZGRF1, PALLD, SPC24, NDST4, ITGB8, KIFC1, GPC4, LTBP4, MID1, CDCA7, CCNE2, GOLGA4, CDK1, STOX2, EMX2, FILIP1, RMI2, FBXL5, CHAF1B, SDCBP, CTNNAL1, SOX6, HEG1, E2F7, SLC25A25, SPC25, TMEM123, STIL, KCNN3, KIF14, PPP6R3, SLC7A3, NUP54, PTPRF, HK2, TGIF2, CCNB2, DPF2, PPM1K, KIF11, BIRC5, WDR62, ABCC4, STK33, LIPG, POLQ, CCDC14, TFDP2, TRERF1, MASP1, ERF, ZC3H12C, PBX2, MAGI1, CENPU, CNTLN, MRC2, ANTXR1, PTPN13, TACC3, DUSP10, CCND2, TRMU, PLEKHA7, RAVER2, DNAAF5, EPHA2, TCF4, FKBP14, CHEK1, DLX5, MYO3A, FRMD5, QKI, BRCA1, MAZ, GULP1, CCNB1, SOX9, SRC, RTKN2, MYH3, COL2A1, NDE1, CRB1, SPAG5, STK26, SOX3, SCN5A, SACK1D, UBE2T, NUAK2, PHF21B, SEPHS1, MYBL2, CUL4A, TNNI2, SFRP1, CKS1B, DNMBP, MYT1, SMAD5, RFC5
